Paper: PMC8591527
Source: Rummagene, which extracts columns of genes from supplementary tables. Genes are given as human symbols even where the study used another organism, and not in the table's order.

Column: elife-69019-supp2.docx-0-Reaction
Caption: Table of all annotated genes for the marked reactions in Figure 6B–D.Genes that were found to be essential in one or more conditions are marked with gray background. Fitness values below or above a threshold of |F| ≥ 3 are marked with red. Non-essential genes annotated for the same reactions were included for comparison
Genes (5): EDA, ME1, ME2, SDHD, UBR5
